Source: Rummagene, which extracts columns of genes from supplementary tables. Genes are given as human symbols even where the study used another organism, and not in the table's order.

Genes (5): C2 C3 C5 C6 C7
Column: NIHMS2016776-supplement-Supplement2.pdf-6-Surface_Type

Paper: PMC11457591
